Paper: PMC10293275
Gene lists read by software from the paper's tables and supplementary files (Rummagene). Names were converted to human gene symbols, whatever the organism studied; row order is not kept.

Column: 41598_2023_37325_MOESM8_ESM.xlsx-CMP-Gene_refGene
Caption: As RNA editing events are dynamic between cell types (Fig. **3**)  Supplementary Table 3
Genes (2446): SIRAL2, CSTPP1, GBA2, TELO2, ZNF844, DPM3, PANK3, DNAJC11, MZB1, SLC7A1, GBGT1, NXPE3, CCNI, LRRFIP2, ATAD3A, ZCCHC3, KLHL27, XBP1, WDR6, DNAAF10, PCNX4, DYNLRB1, LANCL2, TWSG1, GVQW3, THRAP3, MCF2L2, PGM2L1, DPP9, MRPS12, CDCA7, EIF2D, TMEM230, SETD6, KCTD10, REV3L, MAPK1, TUT7, ZMYM5, GRSF1, TUT4, IRF2BP2, DNPH1, MTCH2, EARS2, SNX12, CPT1A, GINS1, GCFC2, STK40, DHX34, BTAF1, SYT11, SMPD4, EMID1, DDX3Y, DCAF7, BABAM1, DENND6A, DSN1, NAA15, GOLT1B, MTIF2, MACF1, TMOD4, SDHAF4, DYNLT5, RPS20, SMCO4, HDAC1, MED24, SP100, ZEB2, ARIH1, ZNF717, GFM1, DCAF16, LARP4B, IFT81, LIMK2, CEP95, ZNF768, MRPL3, TRPC4AP, SNX2, DCUN1D4, ST3GAL3, DNAL4, RCOR3, VTI1B, ARMC10, NID1, METTL23, RBM8A, IL1B, SRSF4, METTL6, IQCB1, C2orf68, DDX60L, LAIR1, TRIM5, CLASP2, HDAC8, SCCPDH, ERGIC1, CDK13, TMEM18, PPP4R3B, ABCD4, VPS18, DPY19L2, PSMB5, ATP2A1, CYP20A1, MIER1, RNPEP, ZNF496, PIEZO1, ZNF785, OSBPL3, PSMB2, GSPT1, POFUT4, TAF11, AHCTF1, STRADA, STK38, SCAF8, SNUPN, IDS, CDC6, COPS4, SLC1A5, PHKA1, ERBIN, TRMT2B, NAA60, CCM2, TPD52L2, OSTM1, MRPL42, NUP54, PDCL, SPATA13, ACYP1, SREBF1, ELP3, POLA2, VKORC1, SENP5, MMS19, TYW5, CDCA4, EIF2S2, MTERF3, SLC25A16, ALG12, TASOR2, TANGO2, ZSWIM6, DMAC1, NDUFV2, NUP42, GNPDA2, SNRNP35, RBSN, EOGT, ATP2A3, PEX10, ATP5PB, CCDC28A, LPAR5, SNRNP70, USE1, PYCR1, DDX56, DDX19A, CPSF6, EIF4G1, PACS2, DMAC2L, SLC3A2, KANSL1, ARHGDIA, BAZ1B, EPGN, CLIP1, PBX3, ABI1, KLHDC4, DPYSL3, VPS45, EZR, ROBO1, YBX1, ZNF620, CHEK2, GPI, ADGRE5, PRELID2, UBXN7, CEP89, HYOU1, GIT2, DRAM1, TEX2, IPO9, VPS29, SRFBP1, MAN2B1, FAM120AOS, HDHD5, MLLT3, HNRNPM, RABGEF1, MED13, TRIM14, NOCT, CAPN15, STK32C, STKLD1, C15orf40, SMIM19, MAP3K5, CIAO3, PPIL3, UBE2B, PRPSAP1, ZNF562, C2orf76, PIGH, CD300A, PHGDH, DHX29, ICMT, MAPKAPK3, FADS1, ANKRD13D, GANAB, PIAS3, PDLIM7, TPM4, HLCS, RNF170, HECA, OGA, BEND5, BIRC6, RTN4, AGBL5, LYPLA1, CLEC9A, RFX8, ARRB2, TEP1, PRPF40A, ABHD3, HLA-DRB1, PPP2CA, USP16, TIMM44, GET3, QTRT2, SPNS2, SMYD4, NRF1, MTAP, TAOK3, FAABTP, FARSB, PIGBOS1, ZNF3, TAF13, SNX14, TNRC18, ETV6, POMC, IP6K1, SF3A3, POGK, RREB1, TADA3, SP3, RPS6KA5, USP12, SNX20, APBA3, GPATCH8, NAGA, COX15, WDR73, TCHP, UNC50, MYO9B, JADE2, NCOA4, PRSS57, CAPN1, MTA1, PPARGC1B, APOO, CREM, NDUFC2, CSGALNACT2, HTR1F, SEC13, PCYT1B, SUCLG2, STX5, ATXN2, CARHSP1, RSBN1L, UNC13D, TSC22D2, HENMT1, CUL4A, MAP2K1, RBM5, CEP152, CCDC138, TMEM44, SMG5, UBXN4, PPP2R5A, YEATS2, SCARB1, PIMREG, ZFC3H1, SUFU, SORT1, SNRPD3, ZFR, ANAPC7, MREG, PPP3CB, HILPDA, STPG4, VPS35L, ZNF786, ZNF554, ZNF85, TCEANC2, FLCN, RBM43, CEP57L1, MMACHC, NIF3L1, KDM7A, LIG4, ZNF780B, CABIN1, SPI1, SLC26A2, APLP2, CCDC117, KPTN, MTHFR, LMO2, NSUN4, HERC1, TATDN1, KATNBL1, PAAF1, TXNRD3, CYB5B, PUM1, GSTCD, FOXK2, PPIL2, SLC35F5, POLR3G, ERCC3, TGIF1, WAC, WDR41, CRCP, APH1A, RASSF2, RAC1, C1RL, NDUFB7, BICD1, SPC24, SETDB1, BNIP2, CXCL12, MFSD2B, ZBTB17, ACTR3B, PROK2, PEX16, PGPEP1, YWHAZ, ZC3H7B, ZRANB1, ZNF273, IRF1, UMPS, GNB4, ICA1, VHL, ACTR2, RASGRP2, RPS6KA3, NFKBIA, RNF213, CHST14, MINDY1, ZNF814, SCRN3, TRIP12, HOXB4, CPSF7, TUBA1A, NRDC, HINT1, TRIR, PPAT, VASP, PVR, SLC25A3, CCAR1, FOXM1, CLEC16A, LSG1, IDH1, ATAD5, CCDC57, ALDH16A1, WDR4, PRKAR2A, CYSLTR1, DTWD2, MBP, AGO3, PHTF1, BECN1, CSNK2A2, NGLY1, EIF1AY, MACO1, ACAT1, SLC33A1, NANS, UBE2E1, DDX21, KANSL3, ZNF669, PSMD4, KBTBD2, RFC2, GTF3C2, MFSD11, PPP1R35, ZCCHC8, AUH, POLB, PDPR, PSMD14, B3GALNT2, PRAM1, KLF3, IGF1R, DDX49, UBR5, FBXO3, P3H4, CEP250, F11R, CLHC1, FITM2, UBN2, IL12RB2, RNF157, ISY1, N4BP2L2, GTPBP10, TAF8, STMN1, ZNF276, GGA1, TRNAU1AP, ZNF639, NAPG, CENPK, AFG2A, WHR1, GCNT1, TMEM97, CDK19, CLSPN, TBXAS1, RPL37, MED21, CORO1B, FAM53B, TRRAP, SWAP70, EWSR1, CNOT4, FOXRED2, HMGCS1, USP24, TPM1, GPKOW, SNX1, IFT122, ITGAV, H6PD, TK1, MTURN, PTGS1, CCDC188, ZNF426, KANSL2, RFC4, MRPS33, DCAF12, C6orf89, ZNF169, LYN, MKS1, PHKG1, DENND5A, CSTF2T, TBC1D31, IGF2BP2, ZNF644, NFE2, HDAC2, ABCB8, MRPS10, FNBP1, UNC45A, ARRB1, RTTN, JARID2, TMED10, GATAD2A, APOL1, ARID1B, RPL4, NRARP, FBXL5, GK5, CENPN, HDGFL3, STXBP5, ANKRD22, PPHLN1, IMMP2L, LRCH1, INPP5E, GTSE1, PUM2, RWDD2B, PSMA5, ZNF484, HINT2, FANCI, PKP4, DPY30, BTBD2, PTCD3, ZSCAN21, DENND4A, PTER, SLC20A2, ACBD4, ZNF521, APPL2, PXDC1, THEM4, ZNF135, MCEE, PARL, NRIP1, POGZ, TXK, TAF6L, FERMT2, DAP, TIMM23, MED18, ZRANB3, MCCC1, BTBD7, XKR6, GAPVD1, SIRT7, SNAP23, ARHGEF1, ZNF84, STEEP1, ZBTB11, CBFA2T2, NDE1, MLLT10, DDX60, CPOX, NIBAN2, TRAPPC6A, ENDOV, DCTN5, RAD1, OXA1L, ADCY3, COPB2, ZNF865, ZNF98, TRAF2, STK10, NOM1, NUP88, TSC22D3, HIGD2A, DHX9, EML2, RTF1, PDGFD, PHF7, FAM117A, CLASP1, GMDS, RAB21, UBE4A, HEMGN, DNAJA1, FKBP5, CDK5RAP1, ABO, MTDH, KIF15, CTC1, OXNAD1, ZNF320, TMEM237, CAMLG, TRMO, TMT1A, USP32, HAUS7, ANKRD10, FDPS, NDUFS5, WDR75, MRTO4, N4BP2L1, COLGALT2, ZBTB8A, IDNK, NT5C3B, CCDC62, BPNT1, SCMH1, RABL2A, CENPP, SPIN1, GBP2, ITSN2, NDC80, ZNF530, HNRNPC, PSMD12, KIF18B, RPUSD4, EFEMP2, CRBN, LRP12, BRWD3, TOP1, RBBP7, TCF12, HADHA, ZNF512, SMC1A, MOGS, R3HDM1, EIF3L, BTK, ALMS1, FBXO11, RPS9, RAF1, CCDC18, MAVS, NPEPPS, TOMM20, RSL1D1, RMDN1, CREB3L2, USP4, PITPNA, CEP164, PPP4C, RPL34, SNX6, ING5, TCERG1, CNPY4, ZNF33B, MTRFR, MAP3K7, MAPK1IP1L, PRDX1, APP, EPSTI1, GALNT6, TBCK, ZMYND8, TMEM165, SIPA1L3, STAT3, PI4KA, AARS2, LRIG2, TTC3, ODF2L, FNTA, SRP9, CLINT1, ANP32A, TLK2, SLC25A33, USP6NL, PLEKHB2, SCAF11, TXNDC15, GRK2, PMS2, DEGS1, STOM, ECHDC2, TRMT5, CDK6, PLEKHA7, RASSF1, NIPSNAP3A, NDUFAB1, RBM14-RBM4, SLC30A10, DHTKD1, PSEN1, LRMDA, TP53, SPICE1, CBX1, PELI1, ARL6IP6, TVP23C-CDRT4, PTGR3, GMPR, ALG8, MTPAP, YIF1B, ZBTB35, MIF4GD, GTF3C6, CELF1, BAZ1A, CHSY1, ZNF724, TAF2, DPH1, MOAP1, SDHC, ARL6IP1, SEPTIN2, CNIH4, OPA3, PIP4K2B, RSPH3, SHLD2, BLTP2, SLC9A7, RBM6, CLN8, OSGEP, FN1, PGAP2, SYNJ2BP, ANAPC5, UPF2, SLC8A3, EFCAB3, ADNP, ZNF77, FBXL12, CCS, DNAL1, ORMDL1, USP45, CEP78, CFAP20, HIPK2, RFWD3, GDPD1, ARK2N, TCAF2, MED13L, PCYT1A, ASCC2, FOSL1, CNBP, ZNF700, CHID1, LAX1, AP1S2, FARS2, RPL14, KLHDC10, ABCF3, SNRNP40, SIGLEC6, HDLBP, PSMD7, ERCC6, MTCL2, HACD3, GINS3, SEPTIN8, ADSL, NUDT14, RPS6KA2, HELZ, PSMF1, IFT74, AKR7A2, UBE2G1, LDLR, CYP2R1, AKAP19, PIF1, FNIP1, OSTF1, LRRFIP1, WASHC2C, ANKLE2, INO80D, ZDHHC24, SIRT2, ATM, TIPE1, LYSMD3, NUCLEOLIN, ST8SIA6, DMC1, NCOR1, CEBPZOS, TCP11L1, GLO1, ACOX3, SDHA, ATP6V0A2, SELENOF, TERF2IP, DIS3, KLHL5, SYK, TMEM91, CMBL, ZC3H15, CDC42SE1, AP1G1, LSM7, NUCB2, SPATS2, DNAJC19, TMEM138, YIPF4, MPV17, TIMM10B, PWWP2A, ASL, RINT1, DEK, AASS, PRXL2A, MED17, STAT1, CAMK1D, PIGX, TBL2, EIF2AK4, MTMR4, COG8, RAPGEF6, ZNF718, ZNF638, CISD2, HAPSTR1, P2RX1, HMGB1, C19orf25, TRUB2, MRPS21, MTMR14, PCNX1, ZCCHC17, RNF114, PXMP2, WDR5, TLR6, NDUFAF1, B3GALT9, DICER1, TPM2, NRIP2, PLEKHA2, RBIS, SEC11A, SNRPA1, CRK, SLC7A6, IRF9, VMA12, SCARF1, ETFRF1, HEATR1, CRYZL1, SRRT, FXN, PCNP, ZNF526, STRN4, ALPK1, ACOT9, DCAF10, SPG11, MRPS23, CSNK1A1, GRAMD4, TMED5, MCM9, AK3, MSRB3, RASAL2, FGD5, ZNG1B, FBXO42, RFX3, ZNF544, MRPS11, CUL3, EEF1A1, QRSL1, HS6ST1, MBTD1, PI4K2B, DAGLB, AIG1, ELAC2, PITPNB, HCLS1, NUP205, DDB1, SLC25A44, PICALM, HOOK3, NCK1, ATG14, ZNF212, ARPC2, ALKBH8, MTHFD2L, PARP14, IRAK3, ZNF714, CIITA, PEX26, EEF1AKMT2, VPS53, RNF149, TASP1, METTL2B, AMBRA1, ESRRA, CAMK2G, CCL28, BPTF, KNSTRN, ZNF234, PSIP1, ZNF789, RPA1, CRTAP, RNF31, C9orf40, SLC68A1, ZNF552, LRRC41, TTC17, NFIB, ITPA, ARPC1B, MLKL, KIDINS220, WDR45B, CENPV, ADNP2, GFOD2, TRAM2, C17orf67, DOP1B, ACTB, MBOAT7, GPN2, VTI1A, AP2A1, RPS5, MVB12A, PGD, SUGT1, FAM20B, MATR3, TRIT1, INPP4A, PRMT7, GABPB2, PITRM1, HSD17B7, IPO7, TMEM192, IFNAR2, TXN2, MIXL1, RABGAP1L, RANBP10, POLM, EHMT1, UHMK1, ZNF709, ST6GAL1, FES, UBA2, SPARC, BSDC1, MTO1, HELLS, EXT1, HSPBP1, LARP4, RAD23B, FAR1, KLF1, DIS3L, COMT, ATP5MC3, TIRAP, ASH2L, HMG20A, PIP4K2A, SRPK1, EIF2S3, VPS41, PHKG2, CYP7B1, FKBP11, C21orf58, MBD4, PTMA, CD84, FUBP3, DACH1, RPS6KA1, PHC3, DIMT1, ZNF587, EIF2B1, RNF169, RNF168, TOMM40, TROAP, NUDCD2, DRC3, OSBPL1A, TMBIM6, TAF1, NELFA, DAXX, SUMF2, METTL8, ZSCAN9, EXOSC2, PSMC6, THBS3, GATD1, VPS8, FXR1, TTF2, PPP5C, EFTUD2, SECISBP2L, LPP, RNF8, ABL1, UNK, YIPF3, SUGP2, TUBGCP2, ARLN, ENOSF1, EVL, SART1, RFX7, TRIM41, AFF1, PEX6, GSTM3, RABL6, MAP4K3, SH3BP2, CHKA, TMPO, RARS2, GOT2, SON, TOMM5, AQR, STX17, SLC35B1, RNF220, TNPO3, RNF216, ANKRD27, METTL21A, EXOG, SANBR, RAB7A, TFR2, CLPB, ZNF493, VWCE, HAUS2, PHACTR2, PIGV, CTSD, RAB44, ZNF420, NUDT5, FAM120B, CAGE1, DNAJC27, SECISBP2, SEC31A, THOC5, GPSM3, PFKL, SLC38A7, LETMD1, CAPZB, ZNF394, RPL13, LRRC8B, TMEM220, ZC3H3, CEP135, ZNF397, TOR1B, SRP54, TMTC4, SEC24B, PIP5K1A, XPO1, HTT, RINL, SMCR8, RMP64, UBAP2, CYCS, RPL9, ZNF737, HPS4, RAB14, RACK1, PTDSS2, SMARCE1, CASP10, CCDC51, ALDH7A1, ELMOD3, POLR3E, HACL1, ZNF440, ZSCAN18, STAP1, ANP32B, KAT5, NDUFB1, NR6A1, ADK, PRKACA, MEN1, MON2, ZNF253, AKAP9, ZNF410, ERMAP, KIF3A, CHST12, SGK1, THAP12, RELCH, ZNF600, TIMM50, MAD2L1, DGLUCY, KDM5B, PROM1, LRRC37B, PIKFYVE, MED1, FKBP7, SLC35E1, CHPT1, CRELD1, ZNF292, IGLL1, EIF2AK3, PHF3, UBR1, USP8, COX7A2L, SPTLC1, POLR3A, DCAF8, CDKL2, NSMAF, IL17RE, INTS7, PLCG2, ADGRE2, NAPEPLD, HSD17B11, CAPRIN1, GMCL1, ADD3, FIS1, SAMM50, ZCCHC7, TMEM168, MFNG, ELP6, MYO15B, IL10RB, PEX14, SLMAP, ZDHHC17, VMP1, MTFMT, KNOP1, METTL2A, GIGYF2, RPS23, PSME4, RPS19, TMEM69, SLC16A4, ZNF708, PRKCH, DNAJB14, ADAM22, TRIM56, LRRC57, GMPS, ELP2, LSM14A, PHF10, TTC39B, MRPL30, LIMK1, DDB2, ATP13A3, TCAIM, FRMD5, TAB2, ZNF738, PLPP3, OPHN1, TADA2A, CD151, ZNF808, SLC18A2, FAAP20, PCLAF, CCDC137, POLR1E, ZYG11B, PSPC1, GATC, ZNF425, MYLK, ZNF257, PFN2, KCTD20, SEC62, GDE1, BET1L, NUCKS1, TAPBP, RICTOR, NFIX, GNAQ, ORC2, FASTKD2, PGBD4, AGMAT, PLEC, ANKIB1, ACOX1, ZNF770, JHY, DNA2, HNRNPR, ECPAS, MRPS31, INTS6L, CYB5D2, SMIM7, HM13, MBTPS1, LAT2, ADA2, ANKRD16, NUP107, MECR, ARPP19, TCP11L2, SS18, TOPBP1, DLGAP1, TNK2, AP4S1, HSF1, RNFT1, STIP1, TFDP2, ZBED8L, RPL15, PBRM1, LUC7L, OIP5, SSX2IP, MICU2, AP3B1, HMG20B, GNL3L, ZNF500, XRCC5, MCM3AP, WASF2, RPA2, KBTBD4, WDR43, MPHOSPH9, ERGIC3, CTSZ, RRM2B, EFCAB10, ARNT, SSH2, ZNF611, LCOR, ADAT1, YTHDC2, NUP210, KIAA0319L, CHFR, RAB12, NSUN2, STXBP2, SCAMP2, UACA, SLC12A9, C17orf75, QPCTL, SIK2, PCGF1, UFM1, YME1L1, NMRAL1, PSMA1, TMEM107, MBNL1, MED28, TMEM68, UBE3C, HYCC2, BKGD, RABEP2, ERGIC2, NSD2, TAFA2, HSPD1, SRI, CLN3, NIPSNAP1, KIFAP3, FZD7, PARPBP, TMEM263, NELFE, PKN2, PTGR2, CRLS1, KLHL9, HNRNPD, EXOSC6, ZNF429, PTAR1, TEKTIP1, MRPL39, ELF1, ELP1, AFF4, TNKS2, SLC12A6, WDSUB1, GNB1, SRGN, CUTC, CENPM, NDUFAF6, MTBP, ZXDC, PUM3, PEX7, SNX5, KRCC1, RPL23A, HMGN2, NCAPD2, TACC3, PTK2B, DNASE2, QTMAN, SPPL2A, PCM1, TNFAIP1, TNPO1, KCNAB2, PARP9, TMEM59, GLMN, FLVCR1, MCTS1, DDX23, SERBP1, KCTD13, RB1CC1, RBBP4, CITED2, ATR, ZNF266, TFAP2E, TNFAIP3, HSD17B12, NCAPH, SKA2, ABCC4, ZNF626, CGAS, KDELR2, ZNF850, THAP1, CUEDC2, CTSB, ZNF235, S100A11, ZBTB16, CNPY2, E2F3, HINFP, UVRAG, PHF19, MILR1, NUP85, NRROS, WDR26, MYO19, FIP1L1, NUP133, ZNF573, TSEN2, DCP1A, COX18, SVIL, SUPV3L1, RPS13, HDGF, CLASRP, FADS2, DERL2, HGF, CIT, PDE7A, NMNAT1, ZNF439, MZT2A, GON4L, YWHAG, RBL1, KEAP1, ZNF726, FBXO46, MRPL9, LRRC40, TBCE, SELL, SNAPC3, PCOLCE, MBOAT2, GCDH, UBE4B, PAICS, GAS2L3, ACACA, ZNF101, INTS14, HLA-DQB1, PHYKPL, MDM4, N4BP2, UROS, PHAX, SLC25A28, FERMT3, RIGI, ZNF468, NSA2, TRAM1, CMC2, RPS8, SPN, ATP8B2, SREBF2, APPBP2, CCDC186, PDCD11, PRKAG1, NME1-NME2, TBC1D9B, NOL4L, RO60, OGFOD3, POLG2, SETX, BTBD1, ARID2, ZNF83, GFM2, MAGT1, FEM1A, SRSF2, FNDC3A, KMT2C, CCDC126, CHIC2, GTF2H3, MIS18BP1, ACAT2, PARP15, RNASEH1, IFI16, SCO1, KRIT1, GGNBP2, UTP6, RPS29, PARVB, ACIN1, STRAP, CNN2, MGME1, COL1A1, TXN, ESCO1, ATXN2L, SRP19, GPT2, ARPC1A, PLAGL1, SRP14, CARF, MAP3K11, YY1AP1, HSBP1L1, SRSF10, DHX32, TSR1, POLR2D, NUP43, PABPC1, AKR1A1, NOL9, MGAT1, RAB1A, LRSAM1, USP15, RBM4B, UNG, XIAP, EDC3, CAPN7, CWF19L1, ALDH6A1, ECI1, NUP98, RYBP, UBAP2L, USP7, GNPNAT1, CTSS, RAB6A, SEPTIN6, NR2C1, DUS2, PURB, NUP155, SUPT6H, DHFR, LINGO1, TCF20, CCDC157, EAF2, LSM11, UQCC1, NCLN, ATPAF2, MTG2, ERCC8, HLA-DOA, ESAM, SMU1, POLR1A, BRAF, RAD51, GOLGB1, IREB2, BUB1B-PAK6, EEF2K, RAB27A, SNRPA, HDC, SIRT4, CCAR2, CSPP1, DYNC1H1, ARID1A, RHEB, ZMYM6, BIRC5, ABHD12, CNOT10, LIN52, MARF1, NAE1, ATP11B, RBM28, PCGF3, ZNF574, TINF2, TMTC3, RBMX, IFI35, PIGL, RPL30, CSE1L, VPS39, NIPSNAP2, ILF2, SARAF, STX12, ARMC6, PITHD1, PPIH, SMDT1, ZNF444, PPP2R3C, IGSF8, PFKP, EIF2AK2, SFT2D2, RC3H1, TPGS1, FDFT1, DBR1, FCF1, TLE3, L2HGDH, PALB2, VPS33A, DXO, TC2N, KCNJ14, POLE3, SLC38A12, TTC5, PARVG, RPL22L1, HNRNPA1L2, NFRKB, HEATR3, DPPA4, VAV1, PLEKHJ1, TM9SF2, TMX4, SEC23IP, ZSWIM4, TARDBP, ZNF7, INPP5D, PGAM5, ARID4A, SMUG1, NOD1, EIF3E, ZNF280C, BTG1, GPBP1L1, SMTN, CCZ1, NHEJ1, FCHSD2, PDP2, HELB, PRORP, MRRF, TANK, EFL1, RFC3, NDUFAF7, CA8, PGS1, SYNRG, POLH, PJA2, VPS51, FPGS, SHANK1, POLK, NHP2, SLC25A32, ATAD3B, S100PBP, FRMD8, WSB1, AHCYL1, RHOA, UBE2D3, WDR83, NSRP1, GNS, DBN1, GCAT, PI4KB, SLC25A14, EIF3H, PPP6R3, RPGR, ZNF430, STK17B, UBE2Q2, EXOSC1, CCNC, RNF41, MED12L, PRR11, SPINDOC, TMED4, CTCF, SETD5, WRN, PKD2, ZBED3, CHEK1, TXNL1, NOP58, NOPCHAP1, PDS5A, NEK6, TTLL5, PTPN11, FOSL2, TMOD3, RGS12, SEC22C, PFN1, IKBKB, WARS2, CARD8, DYRK1A, SLC35A3, LYRM7, PTRH2, ATXN3, TNFAIP8, PUS7L, RNF34, POLR1B, MPC1, TMEM170A, ARL9, OCIAD1, APOL6, RNASEH2B, SLC2A3, ARL10, PPP1R10, RSU1, BLNK, MIEN1, GART, SIK3, NIBAN1, RABEPK, ARHGAP18, TRIM38, CLSTN1, RBM4, CHD2, MDM2, DENND1C, MTFR1, PRKG1, RAB3GAP2, PGK1, OGDH, ZKSCAN2, ZNF141, PEAK1, EBPL, CLCN3, RIC8B, SNTB2, ST3GAL1, PKM, ABCC5, NUDT15, DCTD, RBM14, FAM133B, COPE, ZNF44, DENND10, NFAT5, MMAB, NIPBL, CDC16, CAND1, KIF14, ARHGEF9, RPP30, TRMT1, NDUFA5, USP34, ARHGEF6, DCAF5, ZNF516, KRAS, XPOT, DDX17, TRPV2, PAN3, TPRKB, ACTR1A, PANK2, G2E3, CANX, TGOLN2, DDX52, DSCC1, UBE2K, TTC9C, RANGAP1, TIMM17A, ATP6V1H, CPPED1, BMP2K, NEMF, FAM193A, ATRX, NDUFS2, AURKB, TEC, GRAMD1A, TLK1, MLYCD, PDCD10, XPC, NUMB, XRCC2, AIMP2, LONP1, LYL1, IL27RA, TEFM, ERLIN1, RANBP9, RNF125, HADH, PIAS1, HSF4, FAM228B, MCM8, CUL1, ETFA, TMBIM4, SLC25A36, TMBIM1, STXBP4, SIGMAR1, AAK1, ZNF264, SLC16A10, DAP3, PUS1, METTL14, ARSD, RNF145, EIF4B, ITPR1, TYK2, SPAG9, COA5, REV1, RPL37A, AGPAT3, PCF11, NIN, RBMXL1, RAB2B, NAGLU, SLC9D1, LIMD2, CALCOCO2, GNPTG, SPRYD4, NOP14, OAS2, MPV17L, CRHBP, UBR3, SEH1L, DNAJA3, RIPOR2, COG5, PRKDC, LNPK, SEPSECS, HNRNPL, LAT, KIFC1, APTX, ACAP2, RCBTB1, ZNF43, NEMP1, RPL13A, KRR1, CLK4, NEGR1, GRHPR, NFE2L2, GGCT, POT1, PRKAB1, EXOSC5, NMT2, CEP70, IL18, CD58, RMDN3, NAAA, TNPO2, UGGT1, PECAM1, C6orf62, LTAP1, MTF2, MCUR1, AREL1, TRIM22, MTERF1, COPG1, ARB2A, POLE2, TAF15, WASHC3, TSLIG1, ACTN4, IRAK4, CDK10, ARHGAP26, EIF4EBP2, MECP2, MTREX, CDC7, FOXRED1, JRK, TIA1, IL17RA, VPS4A, CNTROB, CKAP2, TMEM41B, ZMYM1, MRI1, TDRD3, GYS1, ATP2C1, UHRF1, WDR90, DCP2, PSTPIP2, NSUN7, MTSS1, NDUFS1, AP5B1, SP110, PAK1, MPHOSPH6, USP9X, POLR2H, ZNF880, PAPOLA, DHDDS, UPF3A, PRPF4, TMEM106A, EIF2B4, PROSER3, BRCA2, HP1BP3, ITGB3BP, RIPK1, IL4R, NSD1, PABIR3, WDR45, URGCP, NOP16, MMS22L, ZNF114, ZNF335, PLK2, CCDC124, ELOVL5, UBXN2A, ZNF346, RBM34, TXNDC11, FAM120A, CFAP36, TRAPPC9, CASP7, SNRPB, KAT8, SGO1, RLIM, POGLUT3, DHODH, NDUFAF5, PMS1, RANBP6, RAB11FIP3, LRBA, BAZ2B, USP31, SOCS6, CD164, SNRK, NLRC3, PAWR, RPL27, ZNF124, RPS16, ARMC2, TIMELESS, NEK10, CTPS2, KHDC4, OSTC, SLC66A1, RPRD1A, SUZ12, PSPH, ZNF655, DFFA, TES, PEPD, CRLF3, CASP8, AKR1B1, CHCHD3, TOP2B, XPNPEP3, SIN3B, C18orf32, HDDC3, STON2, SMIM30, USP25, NUP160, GMFG, ZC3H11A, NFATC2IP, ZNF566, ENSA, P2RX4, MSI2, RPAIN, ADAMTSL4, PXMP4, DCTN6, DHX33, EID2B, DOCK10, MAK, RBBP9, HIF1AN, RPL24, ARHGAP15, ATP2B1, ZPR1, MAPK8IP3, KHDC1, CMTM7, PPP6R2, SYNCRIP, SPOP, BCL11A, R3HDM2, ZNF66, MAP4K2, NIPAL3, B3GAT3, GRIPAP1, CCDC125, MX1, TASOR, NSUN6, IP6K2, GSR, THOC1, RIN3, TPT1, ATG12, PHTF2, TALDO1, OCIAD2, ASGR1, ZNF621, ATP5MC2, WDR12, UBE2R2, COMMD1, ANKRD17, ADAM17, NDUFC1, BCL2L12, FAM193B, VSIR, KLC1, ABHD8, PPA2, USP36, DCAKD, RUFY3, SSBP2, PHACTR4, DZIP1L, CENPI, TPST2, MAP3K4, ATP5F1B, ANKS3, PRKCSH, CNOT9, G3BP1, RRP12, LONP2, SMCHD1, POLR3C, LIMD1, AIFM1, MBD3, IVD, ITGAE, ZNF277, ATE1, SMC5, CLTC, ARMCX3, KMT2A, PTBP3, SLC30A5, RABEP1, NACC1, LSM5, NDUFV3, ZNF875, BLOC1S6, ABHD18, GTF3A, PCSK7, MAN2A1, TIMP2, HADHB, PTBP2, CNIH1, NELFCD, ENTR1, NAT10, COLGALT1, DLK2, MAST4, NDUFB11, DTNBP1, PRRC2B, ZNF251, METAP1, BAIAP2L1, PPM1B, ARHGEF2, TOR3A, LIAS, TFCP2, ZFYVE27, RMND5A, SOS1, FOXJ3, RRP7A, TSPAN14, TMEM219, NKTR, METTL16, PNPLA3, RNF217, STRN, LINGO3, ZNF721, SLC25A20, CAPG, IMMT, XRN2, ARHGAP9, HEXA, INIP, FAAP24, FAM76B, FBXW8, RBM25, CHST11, KPNB1, RNF115, SNX19, SERPINE2, KPNA4, ZNF69, FUBP1, SLC35E3, KAT6A, IFT38, METAP2, ZNF217, MPV17L2, CBR4, ZNF367, NUTM2E, MORF4L1, UQCRH, CSF3R, PSMB10, RPL36, CNOT6, ANKRA2, CBFA2T3, ARPC3, SPINK2, SSBP3, KLHL24, NARF, FOXP1, OSBPL8, FBXL18, LZIC, PATL1, STRIP2, BIVM, KIF11, SYMPK, ANAPC16, HIP1, PDZD2, NUP58, ACTN1, BTBD10, GPATCH2L, MAP3K2, AKAP8L, ZNF713, INTS10, TIMM9, SPG21, TRAPPC3, TFRC, NUTM2G, DDHD2, SHPK, ZNF254, CLK2, ANKMY2, SCAMP4, C11orf68, SYDE2, CYB5R1, TOP3A, C5, ENY2, FANCA, AHCY, TMEM131, VPS37B, KICS2, PSMG2, FSCN1, NASP, PAFAH1B1, LAS1L, SSH1, ZNF609, USP10, AP3M1, ARPIN, DARS2, AGO4, SUPT16H, MITD1, PSMA6, RUNX1, PHF20, HSH2D, CLCC1, CNOT8, RMC1, ATL2, CCDC88A, HERC2, USP5, MYB, KIN, MGRN1, KLHL6, MRAS, MDN1, FBXL20, PANK1, GTF2E2, ST6GALNAC4, RAB10, RAP1B, FASTKD1, FIGNL1, SULT1A1, ORAI2, SMARCA4, POLR2E, NDUFA12, MIS12, FLOT2, SF3B3, ZDHHC2, DGKA, FAF1, PRMT9, MTRES1, FLOT1, ATG4B, RCC1, SNRPD1, GBP4, SEPTIN7, SETD3, PRIM1, NIPA2, SDC2, RPAP2, IMMP1L, CHDH, ZCCHC10, SENP6, FIRRM, KRABD2, RMI1, SAP130, MYO1F, ZNF813, VMAC, KLHL18, BDH1, FKBP3, OTUD7B, ASH1L, AKIRIN1, CST7, CIAPIN1, TRIOBP, DR1, HLA-DQB2, CDC42SE2, C19orf12, SELPLG, PRKAR1B, LRCH3, DCUN1D1, MTR, SCAI, RIF1, STAP2, C20orf96, SPCS1, SOCS2, CINP, SPG7, ZNF557, LIN54, MATK, DNAJC24, OAS3, MRPS30, UTP20, NR3C1, ZC3HC1, GRID1, CARD11, ZNF431, FKBP8, SPR, RBM39, EPC1, ZNF747, USP33, EZH2

Column: 41598_2023_37325_MOESM8_ESM.xlsx-GMP-Gene_refGene
Caption: As RNA editing events are dynamic between cell types (Fig. **3**)  Supplementary Table 3
Genes (1173): PTPRC, SNX6, POLR1A, KMT2C, ADAT1, CD69, SUPV3L1, SRSF10, IRF2BP2, DUSP4, RAP1B, KPNA4, LNPK, G2E3, AKAP9, UBE2D3, PRSS57, MOB3A, ATXN2, RPL14, PHF7, PLA2G12A, S100PBP, RAB29, VPS53, TRUB2, RPL3, HSP90B1, CNR2, RRAGC, SAMHD1, EIF3E, UBA2, COX19, POGZ, EIF2S2, KLHDC2, MRPL20, ZBTB44, AUH, SRFBP1, MAD2L1, TMPO, SPATS2, CLASRP, NSUN6, NSUN4, MMAB, UBE2K, RPS16, LMO2, JARID2, LIMD2, EEF1B2, CNOT4, SUMF2, NUP160, FBXO34, RAB14, PSMD7, HADHB, SP140L, TSEN2, GFM2, ERBIN, SRSF4, OTULIN, CMBL, KLHL6, CTPS1, MIEN1, MRPL3, ARHGDIA, MRPS10, FOXN2, FOXRED2, APLP2, VSIG10, ARL10, COG8, ZNF530, DGLUCY, UQCR11, PRKAR2A, MDM2, SLC20A2, TAF11, ARHGAP26, ICMT, PIKFYVE, NAGLU, RAF1, UBAC2, SELENOF, ZNF212, ENSA, ABHD18, TBC1D17, DNPH1, COA4, STK26, XTBD1, TRDMT1, SRI, LIAS, NUCLEOLIN, TRPM7, ADGRE2, PKD2, ZNF714, SLC7A6, IGF2BP2, AKR7A2, DDX31, CENPM, MEN1, PITPNB, PAN3, SLC12A6, FIP1L1, MAPK1IP1L, ZBTB14, WAC, TAF8, RIPOR2, CSF3R, PPP2R5A, NUCB2, TYK2, GNL1, PHF10, TXN, HAUS2, ALG9, SELL, CTSS, PRAM1, SLC35E1, GVQW3, NOA1, NRROS, CNPY2, UBALD2, MECP2, PRORP, GRB2, OPA3, NUDT5, PGK1, PSMB2, TRIM14, MCM3AP, IKZF2, CLK4, PGS1, PCBD2, USP34, C14orf119, TGDS, ARID2, DOP1B, TADA3, MRPL9, PKN2, NDUFS1, RBX1, MIS18BP1, CCDC14, CLPB, GATD1, DAGLB, SLC60A2, MBOAT7, POLM, SHOC2, SPC24, CEP78, FIS1, GGA1, RNF145, ANKRD17, TOX, SEL1L3, AK3, HSPD1, MZB1, PLEKHA7, EXOC7, PRR11, FANCL, EIF2AK2, UTRN, BAZ1A, MRPL44, PAF1, TRPV2, PTGR3, ENDOV, CTC1, FAM227A, SLC1A5, PRMT2, DCLRE1C, PNPT1, FGFR1OP2, DFFA, RICTOR, SPG7, CLASP2, ZNF331, INTS1, KDM2B, GTF2H3, DMAC1, DNAJA2, CD164, MED13L, ZNF789, ACO2, RPL23A, PTPN7, SP110, HACD3, NRIP1, TMEM25, CLCC1, ZNG1B, ARID4B, RNF213, EIF3L, STAT1, ARSD, ZNF780B, XPO4, BLZF1, MAGT1, CMC2, PHAX, MCUR1, NSUN2, AP4B1, CDC42EP3, PPA2, NUP58, RBM34, NAA38, GTF3C2, CUEDC2, NR2C1, CITED2, DICER1, SLU7, YIPF4, ZNF195, SPI1, CAMK2G, MAP3K5, CTSB, RNF41, ZC3H8, PLCB1, F11R, KAT8, RBBP4, ACY3, PTBP3, SRGN, SRRM2, RNF168, FKBP14, ZNF638, CHCHD3, ADD1, IQGAP2, LSG1, GPN2, R3HCC1L, TCF12, RPS20, ALDH7A1, CREG1, ZNF862, ZC3H3, KDM4A, CAPG, ZYG11B, TOP3A, NSMAF, ACAP1, YME1L1, SOCS2, GPATCH2L, RBM14, IL17RA, ANKRD10, TEX30, GMEB1, SCAF11, COMT, MYH11, SLC7A1, GBP4, KCNE3, PTGES3, ANAPC5, FAM117A, YJU2B, C9orf85, MACF1, WDR41, CEBPZOS, SLC35F5, BCCIP, UBXN4, ATP2A3, DYNC1H1, DNA2, CD47, PDPK1, SYAP1, TMEM44, MRFAP1L1, ZNF445, RUNX1, TNRC18, ALPK1, NLN, CCZ1B, CENPF, STAT6, ZNF620, BTG1, AMBRA1, MRPL42, CCDC102B, ZNF718, RPL15, UBXN2A, MDN1, PABPC1, ZBED8L, ZFYVE1, GMFG, SFT2D2, DCUN1D1, TRMT61B, CORO1C, CD44, IGLL1, EZH2, ECI2, DPH1, SPG11, METTL2B, CCAR1, SNRPA1, OGFOD3, GPBP1L1, P4HB, SCO1, LARP4B, HNRNPM, TOR1A, SMIM7, RAD54L2, ZKSCAN1, NDUFV2, SENP5, CEP135, MPV17, ZNF639, BMP2K, FNIP1, POLR1E, NEDD4, WDR33, THEM4, VWCE, TFRC, SLC3A2, HSH2D, HSD17B12, ZNF98, CNDP2, ADPRM, R3HDM1, PIGX, ATM, S100A11, PSMB10, DPM3, ZNF808, UNC13D, ARIH1, MON2, HERC6, GINM1, COX18, CRYZL1, PCSK7, H6PD, GNB1, HBA1, B4GALT6, ACOT9, TFDP2, SEC16A, FAABTP, ZEB2, ZNF700, VSIR, AFF3, TMEM135, SUPT6H, PFN1, PICALM, SPG21, PDZD8, FBXW8, EIF3A, USP22, C9orf40, KCTD12, TRH, CRAMP1, ZNF791, SPN, PPIF, YBX3, CWF19L1, DCAF16, IQCB1, PDE7A, ZNF587, VPS8, RAD1, NOPCHAP1, METTL16, SDAD1, VPS51, NDUFB1, SENP1, CPT1A, SNU13, PANK3, MINDY1, TMEM165, BRAF, CASD1, ANXA7, CD96, MTHFD1L, PCM1, COPE, RCAN3, CCDC200, BCL7C, NASP, UBAP2, SSBP2, SLC38A2, DEF6, BTG3, IPO7, TIMM50, MTR, MCTP1, KLF4, TMOD3, CORO1A, FPGS, PCGF1, SLC25A29, UNC50, SH2B3, CDC16, PRKDC, B4GALT5, RPL30, IFT74, MICAL3, VHL, VPS16, TMEM220, SNX14, MOGS, CUL5, NFATC2IP, DDX23, HTR1F, RPS13, SNRPB, ATP10A, ERLIN1, AGO2, GPBP1, NUP54, ESYT2, ARHGAP15, PCMTD1, AP5B1, GNB4, EEA1, CASP1, TRMT2B, HENMT1, POLR2H, LINGO1, S100Z, KATNBL1, SPTLC1, ARSA, ZBTB8A, GPATCH4, IFT52, PDPR, RPL9, IRAK4, SENP6, CCNI, USP30, RMDN3, FAM168B, COBLL1, RTN4, RPL36, RPL37A, CDK19, SNX12, HCLS1, BFAR, CLSPN, EXOC6, ZMPSTE24, SEPTIN2, SDHAF4, HSPA13, CDK10, LUC7L, NCBP3, ARHGEF6, PPIL4, TIMELESS, TCTA, CCDC125, NR3C1, POLR2J3, CLOCK, TMEM9, BCL11A, PPP1R3E, SLC35B3, CCND3, NMT2, BUD23, UBTF, TAPBPL, STRBP, NDUFB11, NR6A1, MBD3, CYSLTR1, IRF3, CHD1L, DCAF11, GSPT1, UQCRC2, MATK, P2RX1, VPS41, FAM133B, BTBD2, SMYD4, RAD9B, FNTA, PIK3CA, NFKBIA, ANAPC7, PGPEP1, GCSAML, ZNF274, LSM11, DMC1, CHKA, TRMT5, POLG2, TCEA1, ZFP90, LRRFIP1, ARFGEF1, ATP5MC3, DYNC1LI1, SPTLC2, TPT1, RDX, PRKCSH, RHOH, SUGT1, PPP2R2D, NBDY, RRP36, METTL21A, ORAI2, CFDP1, PPP4R3B, ARFGAP2, POLR2D, TXN2, TPP2, ZDHHC24, EXOSC2, BSDC1, FNBP4, MAN2B1, TRIM56, RB1CC1, DHRS7B, DAP3, CSTPP1, CYP2R1, TESC, KDELR2, CCDC138, HOOK3, ZNF526, MRPL45, TNPO2, PPIH, DNPEP, PPWD1, IVNS1ABP, ANAPC16, ME2, ING5, NDUFAF1, CABLES1, CTNNB1, MORC3, COMMD1, FADS2, USP5, RAB40C, CORO1B, NDUFB7, ITPA, POLH, MRPL39, FAM161A, PSMA3, ZC3HAV1, SCARB1, CCDC24, HLA-DOA, ZNF611, APOBEC3C, ZNF254, NRDC, TUBA1A, SS18, IP6K1, SCARB2, SPTY2D1, SCAMP2, MYO1F, FRYL, ALG12, NEMF, DOCK8, IGSF8, CTDSPL2, CCDC88B, ARPC2, TEC, ALKBH5, TALDO1, NBN, CNTROB, PSMC5, TPM4, ABRAXAS1, TERF2IP, UBR1, NDUFAF6, PYCR1, NARF, ZNF43, ATRX, HDHD5, MIER1, TM7SF3, ZNF773, HDHD3, APOL6, RANBP9, HEATR3, FLT3, CHEK1, RINL, NAE1, ADNP, CCNL1, GUCY1A1, ATP6V1D, KIF5B, BTAF1, PPP1R35, ZNF491, NMNAT1, DDHD2, GABPB2, NMRAL1, SEL1L, FBXL12, TGS1, DNMT3B, TARBP1, IL6R, ARB2A, BPNT1, YIPF3, TMEM59, STK10, LAMP2, LYN, MECR, HGSNAT, CYB5D2, TLK1, KIAA0586, DTWD2, ABL2, NUP107, EWSR1, IPO9, SEC24B, INPP5D, RNF34, YY1AP1, ZC3H11A, DRAM1, RAB7A, PTGR2, UBXN7, SHPRH, ADPGK, IRAK3, GEMIN6, RNF167, PUM3, PRR14, LAPTM5, TCERG1, MRPL57, SACS, AP1B1, SMYD3, EEF1A1, ZNF154, DHX9, GMPS, SLC66A1, DDX56, HNRNPD, TCEANC2, RSL1D1, GPSM3, RBM4, USP36, ZNF320, PHTF1, WDR77, DHX33, TRMT10B, GAB1, MAPK14, SETX, RBBP7, SLTM, CENPN, NDUFA12, FCF1, AFF4, STK38, RRM2, PSMC6, TMEM87A, RPGRIP1L, ELF1, MRI1, HMGCS1, FRMD4B, INO80B, PLEKHA2, DDX6, PSMA5, NLRC3, NEGR1, TAPT1, TMEM192, SYNJ2BP, ZNF439, KRAS, MRPL30, SLC2A3, STX12, LRRFIP2, NHP2, HSP90AB1, CYP20A1, ATP8A1, APBB1IP, RNF125, HP1BP3, TP53BP1, MORF4L1, CDK6, MCM4, HNRNPF, SNX5, SERPINB1, SEC31A, OXA1L, ZNF276, TP53, MRPS21, VDAC3, GOLGA4, ZNF669, EML2, GMNN, SETD3, SEPTIN7, SLC35E3, TGOLN2, TMEM106A, ZNF397, TAOK3, TMEM168, HYCC2, GNL3L, MOSPD2, XRCC1, RTL10, BID, RBM33, MRPS27, CASP8, IL18, CERT1, NUP210, TCF4, TINF2, MAPK8IP3, IFNAR1, CEPT1, PCYT1A, DLK2, BPTF, ORAI1, KLHDC4, DIS3L, PEX6, FAR1, GATC, HM13, FOXP1, HSD17B11, UPF3A, ARLN, KHSRP, LETMD1, XIAP, CNPY4, RASSF1, INO80, SEPTIN6, SSH2, KRABD2, HAPSTR1, FBXL20, IFT38, LATS2, SNX1, YTHDF3, PRDX3, RPS3A, GGCT, TMBIM4, CLSTN1, CELF1, RPS19, CNTLN, L2HGDH, GNPNAT1, RPL27, LAT2, ATP6V0A2, NUS1, ACOX1, EIF4B, ST8SIA4, LIMS1, GDE1, INIP, UXS1, ATR, ZNF292, TIPE1, PIGBOS1, AGO4, CFD, ATP8B4, FAF1, ZNF83, OFD1, ELP6, CDK7, PTPMT1, HIPK2, RUFY3, HMG20A, ABCD4, LONRF3, APPL2, XPNPEP3, CDK5RAP1, LMNB2, OSTF1, ZCCHC3, ARFGEF2, PAIP2, EEF1D, RILPL2, NEK7, MEMO1, RBM6, NDUFB8, DPY19L2, EBP, XBP1, ZNF280D, YWHAZ, TGFBR2, MRPS18C, RNF220, AAK1, LRRC57, IFNAR2, RASAL3, PCLAF, FBXO11, PARP6, AUP1, PRKX, DENND10, ATPSCKMT, RABGEF1, PRIM1, MANBA, CCDC62, DMAC2L, SNRPD2, NOP58, MATR3, SASH3, LONP2, SMARCA4, GIT2, TPGS1, RNF149, DNAJB6, ZBTB11, MARK3, ADAMTSL4, VPS4A, CLCN7, PEX26, RUBCN, NSD2, APH1A, CLN8, METTL8, OSGEP, IGFLR1, LYL1, C15orf40, SERPINE2, NELFA, NFAT5, RYBP, DNAJC2, YPEL3, NUP43, CNIH1, LPIN1, CRCP, RANBP2, LRBA, TSFM, HELZ, CHD8, XPO1, TTC9C, BPHL, SCAPER, D2HGDH, CSE1L, ECI1, ST6GAL1, RPAIN, NXPE3, ZNF497, RNPEP, EXOG, ST3GAL2, ATG14, SNTB1, MAP3K2, PIGB, IDH1, PCBP2, TNPO1, TAF15, SNRPD3, HECTD4, POLE2, KLC1, WDR90, UBN2, TMEM138, CLIP1, VPS29, NIN, RAPGEF6, CGAS, FLOT1, KIF3B, ACVR1B, ZNF138, TRIR, HERC4, TACC3, IFI16, ODF2L, KPNA6, ATXN3, MFSD11, LZIC, SPECC1, FBXO41, PAICS, LTB, HACD1, THOC2, ADAM17, RRP12, WSB1, BDH1, TLN1, ITM2A, PRKACA, MAVS, TM9SF3, ZNF286A, EIF2B1, TMEM217, NME6, SHARPIN, CDC6, KANSL1, TNFSF10, BRD2, HSPA9, RBM5, NKG7, PAWR, AIFM1, XPOT, CHST11, RPS24, METTL2A, MSI2, MBTD1, ACACA, RNF8, IFNGR2, USP39, RCOR3, HNRNPL, N4BP2L2, ERMP1, ZNF500, VRK2, ARPC3, NME1-NME2, ABCC1, AKIP1, HAUS7, SLC39A8, SPNS3, SLC39A14, ZNF431, BIRC6, SLC35A3, PTBP2, NAA40, TNIP2, MYO18A, TRIM38, COQ6, POMC, MLLT10, HINT1, SPICE1, PCNX4, ENTPD4, MRPL52, RAB6A, INTS10, RSBN1L, OPTN, WDR53, TTC3, ARHGAP4, TIA1, CERS6, FNBP1, NUP42, ENOSF1, LYRM7, NOM1, WDR4, ABCF1, RABL6, TCEAL8, HILPDA, CHST12, MRPS11, ATP2C1, GRK4, QRSL1, SYMPK, PHACTR4, ZMYND8, PTMA, RNF115, SRPK2, CSNK1A1, FDPS, PLPP5, KHDC4, TARDBP, LRRK1, PSME3, ZNF69, ZNF865, AIMP2, ELOVL5, MINDY2, DDIT3, BRCA2, TSEN15, RPL37, LAIR1, TAF2, TRA2A, CST7, BRWD1, XRCC2, UBFD1, SMAD4, RHOA, USP10

Column: 41598_2023_37325_MOESM1_ESM.pdf-0-GATA2; 41598_2023_37325_MOESM1_ESM.pdf-0-GATA2_1
Caption: and 3 mPB samples with 48-h in vitro cultivation (Supplemental Table 1, Supplemental Fig. **S1**)  Supplementary Figure S1
Genes (12): H2AZ1, PRDX1, MKI67, RNF213, PCNA, PLK1, HBD, CENPE, GIMAP5, MPO, TOP2A, CEBPA

Column: 41598_2023_37325_MOESM10_ESM.xlsx-Sheet1-Supplemental_Table_5_224_genes_edited_in_8_HSPCs
Caption: further explore the global functions of RNA editing on HSPCs, we first analyzed the **5**  Supplementary Table 5
Genes (201): ENOSF1, WAC, HTR1F, TMEM165, CYP20A1, TCEANC2, UPF3A, CHST12, IQCB1, RPH3AL, CRYZL1, PIGBOS1, DAP3, YIPF4, RUNX1, PHTF1, FBXW8, PCYT1A, VPS41, STK38, ZNF439, FOXJ2, F11R, KLHL6, LMO2, RINL, HMG20A, SEPTIN2, POLR2D, MPV17, NPIPB5, XPNPEP3, PRSS57, MIS18BP1, CNPY2, IFNAR2, MAGT1, ZNF83, PDIA6, SRSF9, ENDOV, PDF, RBBP4, METTL2B, ARPC2, RNF41, SNX5, PCNX4, MRPL30, RPL23A, DGLUCY, INIP, TPT1, PHAX, MTR, PHF7, KLC1, RPS19, PAN3, CDK6, SNRPD3, NOM1, DDX56, POLR1E, YY1AP1, LONP2, NSUN6, APOL6, ABHD18, EIF2AK2, S100PBP, VPS29, ANKRD10, ARID2, CTSS, METTL21A, USP8, SRI, TAF8, DCAF16, ZNF639, TPM4, SENP6, CWF19L1, TMEM44, CLK4, ZNF587, GPATCH2L, ARSD, CKLF-CMTM1, FAR1, PGS1, RBM5, SPG7, ELOVL5, OSGEP, BPNT1, ENSA, CDC16, TARDBP, SUPV3L1, FPGS, SMYD4, N4BP2L2, RNF34, ANAPC5, CSF3R, RSL1D1, MAN2B1, SMIM7, MAVS, MBD3, SLC12A6, GIT2, PGPEP1, TIMM50, FNBP1, ARL10, INTS10, C15orf40, POLG2, RAP1B, ZNF397, ARMC5, ATP2A3, IDH1, GBP4, PABPC1, PCSK7, TFDP2, XPOT, ACOX1, UBXN7, AKAP9, CHRAC1, MORF4L1, FBXL20, TIPE1, CYP2R1, NUDT5, RAF1, CCAR1, SPN, LYRM7, RNF125, SLC35E3, ZNG1B, SDR39U1, SCAMP2, TCP1, RABL6, ZDHHC24, PRIM1, GPN2, WDR4, CELF1, SEC24B, PIKFYVE, KHDC4, FADS2, ABCD4, EXOSC2, TCERG1, BOLA3, COPE, DFFA, VPS51, HYCC2, MINDY1, DHX33, DPH1, DMAC2L, GNL3L, PRKAR2A, MBOAT7, SSBP2, RPL30, SDHAF4, FAABTP, HNRNPD, MRI1, RPL37, DDHD2, PRR11, YME1L1, GTF2H3, LSG1, VHL, PHACTR4, PDE7A, SPTLC1, HOOK3, ZNF69, TMEM106A, METTL16, TRMT2B, NR2C1, NFATC2IP, TRIM56, EIF3E, RPAIN
